Paper: PMC12480475
Source: Rummagene, which extracts columns of genes from supplementary tables. Genes are given as human symbols even where the study used another organism, and not in the table's order.

Column: 41598_2025_19007_MOESM3_ESM.xlsx-Sheet1-AIFM1
Genes (86): AKT1, AKT2, AKT3, APAF1, ATM, BAD, BAX, BCL2, BCL2L1, BID, BIRC2, BIRC3, CAPN1, CAPN2, CASP10, CASP3, CASP6, CASP7, CASP8, CASP9, CFLAR, CHP1, CHP2, CHUK, CSF2RB, CYCS, DFFA, DFFB, ENDOD1, ENDOG, EXOG, FADD, FAS, FASLG, IKBKB, IKBKG, IL1A, IL1B, IL1R1, IL1RAP, IL3, IL3RA, IRAK1, IRAK2, IRAK3, IRAK4, MAP3K14, MYD88, NFKB1, NFKBIA, NGF, NTRK1, PIK3CA, PIK3CB, PIK3CD, PIK3CG, PIK3R1, PIK3R2, PIK3R3, PIK3R5, PPP3CA, PPP3CB, PPP3CC, PPP3R1, PPP3R2, PRKACA, PRKACB, PRKACG, PRKAR1A, PRKAR1B, PRKAR2A, PRKAR2B, PRKX, RELA, RIPK1, TNF, TNFRSF10A, TNFRSF10B, TNFRSF10C, TNFRSF10D, TNFRSF1A, TNFSF10, TP53, TRADD, TRAF2, XIAP

Column: 41598_2025_19007_MOESM4_ESM.xlsx-Sheet1-Gene
Genes (5): CSF2RB, FAS, FASLG, IL1RAP, PRKAR2B
